Paper: PMC8165572
Gene lists read by software from the paper's tables and supplementary files (Rummagene). Names were converted to human gene symbols, whatever the organism studied; row order is not kept.

Column: main.nxml--Spheroid_cells
Caption: processes may trigger the intermediate phenotype to switch into the more proliferative network phenotype. **Table 5**  Selective marker genes distinguishing the intermediate groupCLTCEXOC5GSTP1HIST1H1EHNRNPUHSP90AA1LBRNPM1PRKDC
Genes (14): MAP3K13, KMT2A, DHX36, CUX1, MDK, LRP10, CTNNB1, CDC42EP3, CCL2, FMNL1, DAB2, MAP1B, FN1, METRN

Column: main.nxml--Intermediate_cells
Genes (13): RDX, PDZD8, NRP1, YAP1, PSME2, ZMPSTE24, MYO10, PSMD6, MYADM, PSMA4, SOX9, TGFBR2, WWTR1

Column: main.nxml--Network_cells
Genes (7): CFL1, S100A10, DNM2, RHOC, PSMB2, PSMD2, SDCBP

Column: main.nxml--Unnamed_4
Genes (9): H1-4, PRKDC, LBR, GSTP1, EXOC5, NPM1, CLTC, HNRNPU, HSP90AA1

Column: mmc2.xlsx-Sheet1-gene
Caption: al., 2019, and are annotated with log fold-change, p-value and adjusted p-value (Tables S1, **S2**)  Table S2. Differential expression analysis between spheroid vs. intermediate cells, related to steps 62–64Among 410 DE genes, 307 are upregulated in spheroid cells, while 103 are upregulated in intermediate cells. For each gene, log fold-change (avg_logFC), fraction of intermediate (pct.1) or spheroid (pct.2) cells where gene is detected, raw p-value, and adjusted p-value using Benjamini & Hochberg method (p_value_adj_BH) are provided. A negative log fold-change indicates higher expression in spheroid cells, while a positive log fold-change indicates higher expression in intermediate cells
Genes (404): TFPI, FUBP1, BAG1, ANXA5, GSTO1, C6orf52, ABCF1, MRPL4, TXN, NDUFC1, STK17A, MT2A, TRAM1, ANXA3, RPL12, PRXL2A, FAF2, DNMT1, KRT81, RPLP1, TMX4, CD74, CD59, PRSS23, ERLEC1, MAP3K13, SEC11C, ORAI2, MANF, LAPTM5, DNM2, CFL1, OTUD1, PSMD2, MT-ND1, HLA-C, WDR83OS, MT-CO3, TSPAN5, TALDO1, ODF2L, NDUFC2, MAGED2, RPL36, KIF5B, C15orf40, EFNB2, TMED9, ERO1A, TUSC3, CMTM6, ACSL5, CCDC124, CALD1, STT3A, HEXA, IK, ALAS1, EMP2, SEC11A, MYO10, ARHGAP21, MDK, SELENOS, DCBLD2, CD99, RPL30, F3, RNF5, INSIG1, PSMA4, ATP6AP2, MICAL2, MED8, MAP1B, CAVIN3, CKB, TAF9, RPL41, PDIA4, BSG, ALKBH7, S100A11, IDS, GAS2L1, CALU, TCEAL3, SPPL2A, DNAJC3, SERPINB1, MTCH1, HLA-DRA, NR2F2, ACAA2, POU2F2, SRPK1, AKR1A1, NT5E, DHFR, SARAF, PDIA3, EID1, CDA, SAT1, ARHGEF12, PGRMC1, BCL2L1, SSR3, C11orf58, IGF2BP3, RAI14, CD320, PRDX6, PLAUR, HSD17B12, MCFD2, PRNP, S100A4, WWTR1, RPS8, CYBA, APLP2, PDZD8, PPFIBP1, OTULINL, DAD1, YBX1, CUX1, FN1, S100A10, BOD1L1, UBA52, CDC42EP3, RPN2, PMEPA1, MRPL13, SYNE1, VKORC1, SLC25A4, PHLDA2, CZIB, TM9SF3, TLE5, CANX, TM4SF1, COMMD4, PRTFDC1, GPAT3, PTS, FAM133B, BZW1, ISG15, LRP10, SOX4, LYRM2, VEGFB, PSMB2, LAMP1, RPS10, LGALS3BP, PTPN1, YAP1, CCDC82, ACER3, VPS35, PHGDH, RCN1, CTNNB1, SRGN, SMC3, TIMP1, REXO2, RPS25, DNTTIP1, EIF3F, LSM4, VPS28, RPL39, PXDN, GNAS, LY6E, MT-ND5, C12orf57, RAE1, MRPL41, CD82, SET, PIH1D1, TGOLN2, IL11, ENC1, PPIB, TAF7, CYC1, B2M, CHSY1, LTBP1, UBB, AKAP12, ITSN1, RPL35, TEX30, TMSB10, CTSB, RGS10, TMED3, RNASEH2C, RPL36AL, PTTG1IP, HMGB3, ERGIC3, HIGD1A, DAP, TGM2, DSP, SPC25, STEAP1, LMAN2, ISG20, SYNJ2, CD9, RB1CC1, TMED4, TMEM126A, CD40, PERP, PPIH, PCBP1, SSR4, MORF4L1, ZFAND1, NRP1, ACTB, RPS3A, EMP1, PTPRE, PSAP, SELENOK, RPS20, METRN, ATP5PB, ZMYND8, RPL7A, FTL, PSD3, GNG11, RDX, GIPC1, SOX9, MYADM, RPL39L, HSP90B1, GHITM, ANP32A, SGCE, HLA-B, CCPG1, SNF8, PTX3, ATP6V0B, DDX5, ANKH, CTSL, PBRM1, MGAT2, RPL10A, SRPRA, SLC52A2, MT-ND4, RPS6, SRSF6, ZMPSTE24, SQSTM1, VMP1, MYDGF, RPL6, DHX36, PGLS, FHL2, SLC39A4, PRDX5, SPCS2, TMEM59, EREG, CD164, IGFBP3, ARPC3, TRAPPC2L, COL6A1, ENO1, RPS3, SFN, CDKN2D, SQOR, ITGB1, RPL13, NASP, PDIA6, RAP2B, NRG1, HNRNPA0, RPL4, ROCK2, SERINC3, ENPP1, RTRAF, RCN2, AREG, SC5D, CSGALNACT2, PDCL3, FMNL1, ATP6V0E2, UQCRH, RPL8, PTPN12, UBN1, AAMDC, KHDRBS3, ATP5IF1, SLC25A37, UBE4A, CHMP4B, CD63, SPANXC, CCL2, FKBP2, RPS18, ITM2B, EEF1D, HSP90AB1, ZRANB2, GFPT2, CAMK2N1, THYN1, CLIC3, APRT, ARHGDIB, HES4, WAC, TGFBR2, RPS2, PITPNC1, CYTH2, TMEM123, COL13A1, RPL11, TRMT10C, GADD45GIP1, COA1, EWSR1, RPL18A, BEX3, CHCHD2, CLINT1, MRPS12, KMT2A, YWHAQ, FKBP1A, SLC25A3, CMPK1, C1D, HPS1, PLAC8, DAB2, ITPRIPL2, TSPAN3, TRIR, PLK2, PSME2, PRKCA, STC1, NUCB1, RPL22, ADI1, PPCS, UBC, TMEM158, NFE2L3, ITGA2, TUBGCP2, MT-CO1, RPL31, CDCP1, MFGE8, PABPC1, COX5A, RPLP0, RPS28, PSMD6, IMP3, SPANXB1, RHOC, BRK1, BST2, JUND, POMP, SDCBP, MRPL14, MT1X, HMGB1, CCDC90B, NR2F1, BIRC2

Column: mmc1.xlsx-Sheet1-gene
Caption: (Stuart et al., 2019), and are annotated with log fold-change, p-value and adjusted p-value (**Tables S1**)  Table S1. Differential expression analysis between network (in cluster 0) vs. spheroid cells, related to steps 62–64Among 650 DE genes, 268 are upregulated in network cells, while 382 are upregulated in spheroid cells. For each gene, log fold-change (avg_logFC), fraction of network (pct.1) or spheroid (pct.2) cells where gene is detected, raw p-value, and adjusted p-value using Benjamini & Hochberg method (p_value_adj_BH) are provided. A negative log fold-change indicates higher expression in spheroid cells, while a positive log fold-change indicates higher expression in network cells
Genes (645): PPP1CB, MIMS2, EHF, HPS1, SAT1, SNF8, SLC25A4, PRDX1, GSTO1, RPL30, CMTM7, COX7B, CEP164, GADD45GIP1, RPLP0, RPL11, SPCS1, VMP1, COX6B1, PIGP, RPL41, YWHAZ, FAT1, MTG2, TMEM106C, SENP6, NAA38, NR2F1, PABPC4, NDUFS8, ANKH, INSIG1, LRPAP1, ACBD6, UBLCP1, CCNA2, TFPI, PHF19, CDC123, TMSB10, TPR, SPANXC, PRDX5, LMAN2, ATOX1, RPL36AL, HMGB3, RBM25, DAP, MYADM, CD40, S100A11, SNUPN, TGFBR3L, HNRNPU, MIF, PRXL2A, PSMB9, SOX9, HPCAL1, CTSD, CHSY1, MRPS18B, TMED3, CTNNAL1, SPINT2, MDH1, ARID5B, COL13A1, PLD3, THBS1, OGFR, B2M, HLA-C, SOX4, ATP5MG, CD9, TMEM158, MYDGF, EFNB2, DNTTIP1, CREBZF, ATP6V0E2, OTUB1, SEC61G, RSF1, CACYBP, C15orf40, MED10, ACER3, LAMP1, TRAPPC2L, SPTAN1, SYNJ2, COMMD3, PPIB, TMEM134, TMEM126A, PKM, DHX9, ATAD2, SF3B6, SLC25A37, COL8A1, HNRNPC, CCT6A, TPI1, SDHD, GPRC5A, RAMAC, EXOSC1, KDSR, PABPC1, BMP4, HNRNPM, MYO10, CYSTM1, COMMD8, TLE5, HSP90B1, CD99, CYC1, NPM1, PLS3, DNAJC9, MYL6B, TMEM179B, EIF3K, TMEM9B, GGCT, SGCE, MT-CYB, AKR1A1, BRK1, DGUOK, LY6E, ETFA, CLSPN, SRPK1, C11orf58, POU2F2, TMEM115, STX10, PCID2, CD82, SEC11A, SMIM14, MAPK8, HACD1, CLDND1, ALAS1, IFITM3, PAICS, DNMT1, TMEM59, TALDO1, RALY, RPL39L, HLA-E, CCDC124, CMTM6, SRP14, MED8, CD63, BST2, JUND, MAGED2, APIP, CTSL, EIF3G, TCEAL3, ANP32E, PSMD6, G3BP2, LARP6, CD164, LAPTM5, TCEAL9, TM4SF1, JPT1, RGS10, PSMA4, C6orf52, RTF2, UBB, WLS, MPG, GLRX5, PXDN, SFN, FKBP2, MCAM, MT-CO1, TXN, RPL6, LSM4, ADISSP, C12orf57, ABCF1, RPS20, TSPO, HBEGF, PGK1, COPE, TSC22D1, UCHL5, SMARCA5, MVP, TMPO, CENPU, HP1BP3, SCCPDH, TGFBR2, NT5E, DBI, ARPC5, ITFG1, CIRSR, RPS23, ANP32A, SDC4, HSPA4, LDHA, RPS2, MAP7D3, MSI2, RPLP2, CDC42EP3, EMP2, RNF8, HLA-A, BLVRB, ADORA2B, PTX3, DAD1, PPDPF, F3, RPL22L1, ABCE1, IARS1, CD320, STC1, HEXA, IGFBP3, ATG12, SRP72, PLAUR, RPN2, PDCL3, FIS1, LIMS1, ITM2B, SLCO4A1, RPL4, HDGF, SPAG4, XPO1, CCDC25, REXO2, CCNC, DSTN, MT-ND1, PLRG1, WDR83OS, LIMA1, LRP10, SEM1, CDKN2D, CAMK2N1, GLRX, TMEM258, DNAJC15, STARD4, DMWD, CDCP1, COX7C, BAG1, KNL1, RCN1, ITGA3, CTBS, RPS21, GPSM3, LTBP1, PERP, GNAS, MRPL22, PSMC4, BSG, NUP37, MRPL2, PDLIM1, VIM, SEC62, MT1X, CCT3, NDUFB4, SPCS2, NUDCD1, DSP, RPL7L1, EID1, RPL31, H1-0, RAC2, PTGES3, CALD1, IGFBP4, GPSM2, RAD23B, YIF1A, TUBB, APLP2, SQSTM1, RPS25, HMGN2, TPM4, ITM2C, LAMA5, SMC2, PLAC8, MRTO4, SLC25A24, KHDRBS3, GINM1, PFDN2, ARHGDIB, TNNT1, TIMM17A, GAS6, ATP6AP2, F2RL1, PRKDC, ITGA2, CKS1B, GFPT2, CCL2, ALDH3A2, PSMC2, NUCLEOLIN, UQCRH, GGCX, PDIA4, TMEM219, FKBP5, SLC6A6, MT-CO3, PPP4R3A, EPM2AIP1, PCBD1, COA1, SLC25A3, C1D, CENPF, RPS4X, H1-4, EEF1D, SNRPE, CKB, IGF2BP3, ENC1, ESAM, ATP5PB, BCL2L1, KDELR1, ERLEC1, CHMP1B, TMBIM4, NDUFB5, EMP1, TRIM33, CLU, RAB31, FKBP4, RDX, TIMP1, KCTD20, HIGD2A, ENO1, SELENOS, PIN4, SRSF4, TSPAN3, EIF2S1, RPL18A, PSAT1, GHITM, HMGN1, ACTB, LYRM2, MYL12A, ANXA3, ACSL5, DUSP4, ACADVL, G6PD, MRPL4, FADS2, DNAJC3, COL4A2, CEP55, IDS, RPL12, HLA-B, MORF4L1, COL6A1, DAB2, NRDC, EEF2, ERCC1, HLA-DRA, CYTH2, YBX3, TMED9, PSMG1, PARP1, TTC1, RPS28, ORAI2, RABAC1, C1orf21, MYOF, MRPS33, NUTF2, TMSB4X, RPS24, NOP14, POMGNT1, PDIA3, SPANXB1, SET, NR2F2, UAP1, CHRAC1, STIP1, HSPA9, LXN, FKBP1A, HIKESHI, MTDH, OAZ1, LAPTM4B, DDX3X, DYNLL1, RPL7A, EFCAB14, PITPNC1, EIF3B, NAA15, EPRS1, RPL13, IK, C5orf24, SLC2A1, P4HB, BLVRA, GART, SACS, RNF130, RB1CC1, SERINC3, UBA52, DEK, UBAP2L, SPG21, HNRNPA0, GDI2, NOL7, PTPRE, CYBA, UBC, PDCD10, PNISR, CD59, CDC37, CFL1, PHLDA2, SMARCA4, HIGD1A, CTSB, HACL2, CDA, CALM1, RNASEH2C, ANKRD28, PRDX6, ADI1, LSM3, TMED4, TSPAN5, SAP18, BIRC2, MIA3, PSME1, BCKDK, LGALS3BP, HSP90AB1, MT-CO2, ERGIC3, RPL8, CFAP36, NUCB1, NBDY, SLC16A3, LRP5, ECH1, ARGLU1, MRPL14, MESD, SEC11C, PAFAH1B2, BEX3, LSM2, ACAA2, METRN, FAM162A, PTMS, SRPRA, PRNP, MZT2B, PDLIM7, RCN2, OTULINL, PPCS, POMP, COPB1, SSNA1, CIB1, ATP6V0B, CTNNB1, DARS1, ATP5F1E, UBL7, EREG, RPS10, YBX1, CHML, SELENOH, PIGT, YWHAG, KCNN4, TMEM123, BCAS2, STK17A, PTMA, MTHFD1, HERPUD1, APRT, VAMP8, PMEPA1, RPS3, TMEM256, RPS6, CAVIN3, NDRG1, THYN1, ECT2, EMP3, ATRAID, TSSC4, UBA6, HNRNPF, PTS, SSR4, GANAB, CD74, GAS2L1, TM9SF2, TXNIP, ILF3, KRT81, LIF, FHL2, STK38, COXFA4, TRIR, CCT4, EIF4G2, RPL35, RPS18, TYW3, STMN1, MTCH1, CST3, IGFBP6, ARL6IP4, CCN2, TRIM56, MRPL54, TADA3, ETFB, RPS8, PRSS23, CHCHD2, KDM1A, SMC5, H3-3B, UBR2, EXOSC9, CWC15, ISG20, HNRNPD, IRS1, RPS3A, FTH1, PDIA6, RPL10A, PGRMC1, ANP32B, NDUFC2, ATP5PD, HSP90AA1, NDUFAF3, CSDE1, SNX2, MT-ND4, PPP1CC, RPLP1, TPM3, SAT2, TUBB4B, SUB1, FCGRT, RNF145, CD163L1, SLC39A4, CALB2, EI24, GSTP1, SYS1, AHCTF1, TGM2, ARHGAP21, RPS29, NRP1, DYNLRB1, RCOR1, KIAA0586, SARAF, IMP3, NAP1L1, YWHAQ, RPL3, C9orf40, PDCD7

Column: mmc3.xlsx-Sheet1-gene
Caption: and are annotated with log fold-change, p-value and adjusted p-value (Tables S1, S2, and **S3**)  Table S3. Differential expression analysis between network (in cluster 0) vs. intermediate cells, related to steps 62–64Among 11 DE genes, 9 are upregulated in network cells, while 2 are upregulated in intermediate cells. For each gene, log fold-change (avg_logFC), fraction of network (pct.1) or intermediate (pct.2) cells where gene is detected, raw p-value, and adjusted p-value using Benjamini & Hochberg method (p_value_adj_BH) are provided. A negative log fold-change indicates higher expression in intermediate cells, while a positive log fold-change indicates higher expression in network cells
Genes (11): HSP90AA1, DSTN, RPL22, H1-4, EXOC5, HNRNPU, PRKDC, LBR, GSTP1, CLTC, NPM1
